Paper: PMC8194669
Gene lists read by software from the paper's tables and supplementary files (Rummagene). Names were converted to human gene symbols, whatever the organism studied; row order is not kept.

Column: awab201.nxml--Gene_Protein_name
Caption: we review how karyopherin abnormalities manifest in these neurodegenerative diseases, which is summarized in **Table 3**  Karyopherin abnormalities in neurodegenerative proteinopathiesALS/FTD-TDPKPNA2KPNA4XPO1CASKPNB1TNPO 1Alzheimer’s disease/FTD-TauKPNA3KPNA6KPNB2SynucleinopathiesKPNA7KPNB3KPNA1Huntington’s diseaseXPO7
Genes (7): KPNA1, KPNA2, KPNA3, KPNA4, KPNA5, KPNA6, KPNA7

Column: awab201.nxml--References
Genes (10): CSE1L, IMP4, IPO13, KPNB1, SPPL2C, TNPO1, TNPO2, XPO6, XPO7, XPOT

Column: awab201.nxml--Gene_Protein
Genes (20): CSE1L, IPO11, IPO13, IPO4, IPO5, IPO7, IPO8, IPO9, KPNB1, MIP, RANBP9, TNPO1, TNPO2, TNPO3, XPO1, XPO4, XPO5, XPO6, XPO7, XPOT

Column: awab201.nxml--Karyopherin
Genes (11): IPO5, KPNA1, KPNA2, KPNA3, KPNA4, KPNA6, KPNA7, KPNB1, TNPO1, XPO1, XPO7
